Paper: PMC7873767
Gene lists read by software from the paper's tables and supplementary files (Rummagene). Names were converted to human gene symbols, whatever the organism studied; row order is not kept.

Column: sj-xls-6-cll-10.1177_0963689720978722.xls-cluster-Unnamed_1
Caption: Supplemental Material, sj-xls-6-cll-10.1177_0963689720978722 - Identification of Hub Genes of Mesio Temporal Lobe Epilepsy and Prognostic Biomarkers of Brain Low-grade Gliomas Based on Bioinformatics Analysis  Click here for additional data file
Genes (1004): TNFRSF1A GALNTL6 PAPPA DPM3 TNC TES TCHH GMPR LRRTM4 SMYD4 GEM ATP2B3 SIK1 IDI1 MAGOH KLF2 GFRA1 CNKSR2 SPINK8 AGO2 CHSY1 HSPA1B WSCD2 PRKCG HPDL PLET1 FURIN KLF4 VSTM5 PERP ANKRD29 BAZ1A PPP1R15A SCN4B LIN7B NOS3 PLPP4 MAS1 MEDAG AK5 SPIDR CPN1 PKIA HERC3 CCL4 SDC1 ANKRD45 PER1 TUB THBS4 JPH4 FOSL2 ARF4 CST7 NECAB1 IL13RA1 PLA1A ABCA5 PCSK2 CNTN3 THBD CPNE9 RNH1 FGF14 CPEB3 PJA2 CIRBP NTS KCNIP4 AREG ATP6V0A1 HOMER3 MGAT4C NBEA TGFBI SAT1 PTGS2 RAI14 BLNK SH3GL2 REPS2 LAMP5 GDF10 CCNYL1 NXPH1 ACAN RASGRP1 EXTL1 PLIN2 CTXN1 NDC1 CHRNA5 FSTL5 GRIN1 RND3 SRGN CYP4X1 HOMER1 TLR1 TMEM14A CYP1B1 PDYN PIK3IP1 ATP13A5 LRRC24 ZC3H12C LCN2 ADGRB3 PARP9 MAP2K3 TMEM121B NPTX2 NHSL2 ATP11C LONRF3 SV2B SEMA5A GPR84 ABRACL HSPH1 ARPC1B SYT9 CLEC7A LRRC4B SCN3B HLF SPRR1A LIX1 SEMA3G CNN3 B3GNT5 OGFOD1 EDN1 SPTY2D1 TMEM114 CD14 PDXP LBH PVR ECM1 SLC12A5 BACH1 CREG2 PRKAR2A IGFBP3 ID2 SORCS3 LRIG1 RNF128 DNAJB1 CD24 CREM GPNMB STC1 PPP1R3G ATRX COL19A1 LCT IFIT2 ATP2B2 ANKRD13A CRISPLD2 BMP2 ARPP19 DAB2 HTR1A GABRA5 PLEK STK40 SP7 ADAMTS9 WWTR1 CAP1 EVL CAPG GPR151 F13A1 LSAMP NCF4 CWC25 LRRC20 PCDH19 EGR1 PLCE1 PON3 SMAD7 CSRNP1 KDM6B TIPARP FGFBP3 MGP SESN1 PARP12 PENK PDPN ODC1 DIO2 ID1 IRF9 HSPB1 CCN1 CCL7 CLTB COQ10B PHYHIP ACOT13 HAPLN1 GPR34 LIN7C MMP12 ATP8B1 SIK2 RGS5 UBTFL1 ZMYM1 SLC15A3 GASK1B PLP2 PIEZO1 PPIE KRT222 TMEM252 CITED2 PIANP CGREF1 NPAS4 CCBE1 FAM163B DMXL1 BAG2 SLC16A6 GALNT6 CAV1 EPHA5 IFIH1 SGMS2 GBP6 CKAP4 NPY2R NEDD9 CCN2 RCAN1 A2M ZC4H2 PHKG1 SPRN EGR2 NAF1 MCL1 CALY COL4A1 SAMSN1 GFAP DIAPH3 SRSF12 SH3BP2 JARID2 RPS25 NR4A1 STK26 FNDC5 TSHZ3 GALNT15 CEBPD GPX8 CLDN23 SERINC2 CRH RNF112 CHRNA7 HES5 HOPX RNF217 PKP2 DNM1 TGIF1 USP18 MCTP1 FOS PSD2 DUSP4 DUSP1 TINAGL1 TLR2 PTGFRN ST6GAL2 SLC18A2 PLAUR MAPKAPK3 ARID5A GPRC5A RGS7 LZTS3 DBP MATK SLC17A7 GRM5 MAP3K5 GABRG2 MAPKAPK2 SCD5 SLC6A15 DMKN SLC38A5 P2RY6 BCL11A ADM PDE3B RHOC OTUD1 ELMOD1 CHAC1 PMAIP1 TRIM47 NELL2 ARL5B SOWAHA SEL1L KDELR3 TSLP SOCS3 LRRC3B SERPINH1 MLF1 CTSZ SCAPER ADCY1 MTURN COP1 AHNAK2 RWDD4 NR1D2 FGA FRMD6 ETV3 SLC27A2 HHIPL2 FOSB COL16A1 INKA2 KCNAB2 AR NLRC5 NCEH1 RAP2A SORT1 NMI TENT5A ARHGAP20 CXCL2 ZBED5 COL10A1 CH25H NOP53 CDC25B PLOD2 PELI1 F2R ANXA2 MLIP DSC1 EGR4 CARTPT PPP3CA PRG4 NEURL1B TMX4 SAP30 TRAM1L1 TFPI2 NPL PDCD4 SPIN4 CD52 GPR35 TAGLN GCG SYT17 RPS27L JMJD1C CAMK1D EPHA3 SHROOM2 ITPKA DAZL PNMA8A DECR2 ALDH1A2 BTG2 ECSCR S1PR3 PRR36 FBXO33 VGF FXYD7 PTK2B PARD6A TNFRSF12A CCL3 STMN2 PECAM1 KLK6 SYT4 MORC4 NPY5R CD274 LRTM2 SUCNR1 ANO3 KLF6 TUBB6 AMOTL1 TRIM59 ELL2 NOP58 CHST9 SLMAP ALOX12B JUNB RPP25 HK2 SLC7A10 GLRA2 CCL11 CD68 FAM111A GADD45B CCL2 MEST MYL12A EAF1 PCNX2 EGLN3 PROX1 LGALS9 AMPD3 SYT16 IFI35 PPM1K RASD1 TOR3A NIBAN2 BLVRB HCAR2 IL11 C2CD4B PGM2L1 IFIT3 GPR3 SLC14A1 CHST12 CYP51A1 FGF13 CADM2 OLFML1 TMEM59L ORAI2 SCG2 MPZL3 PLSCR2 SLC2A6 P2RY12 MPP2 DDX39A SNCB DCLK3 COL4A2 PMVK FRZB ICAM5 C1QL2 ABT1 RBFOX1 AKAP5 GPX3 INHBA VAMP1 KCNIP2 KCNT2 DYSF LRG1 RASIP1 PDLIM5 WDR47 WNT2 DTWD1 SLC44A3 BDNF LMO3 C3 PPP4R4 EMP1 ORAI3 HBEGF CD86 CRCT1 RYR2 RWDD2A FCGR1A WDR13 ICA1L SDC4 CRELD2 PMP22 IL34 TCEAL1 ERRFI1 HMGB2 MYO3B PROKR2 DOC2B EGFL6 RANBP2 PCSK1 CEMIP2 RAB20 ROGDI GBP7 ACSL4 LY6S CAMK2B CNTNAP2 IYD BCL11B ALDH1A3 SLC8A2 PGLYRP1 MSR1 DHX33 STAT3 ZDBF2 INSM1 LEFTY1 DNM3 KLK8 RSAD2 PALM2AKAP2 NFKBIZ RGS4 GPR12 IFITM1 ELOVL1 EMD ACTL6B TSC22D2 SYT3 FLNC SCAMP1 NUPR1 GNG2 LANCL3 SPHK1 LONRF1 ARC SSTR4 SELE PPP1R3C CCDC177 HNMT EIF4EBP1 SLC10A6 HECA PCMTD2 ELFN2 EMP3 SCN2B SMIM3 GRM8 AHI1 PDLIM4 TDO2 GRM1 ICAM1 EPHA6 NR3C2 SERPINF2 HOMEZ SYNPR TSPO SOX11 LMO1 IRGM CRY1 SMOC2 CCDC112 PLK5 NRGN HSPA12A SLC25A24 KCTD4 SERTM1 JUN CAPN3 SYT1 OASL MAP2K6 SBNO2 MPPED2 MSN TM4SF1 NPY THBS1 VSTM2A GPR6 DSP RBM11 EDA2R CAMKK1 YPEL4 CLIP2 PROCR CSTB PCDHB12 MEGF9 FHAD1 ALDH1L2 CDH8 RASGRF2 ANKRD63 CENPA FIBCD1 FLNA PARP14 FKBP1B PHLDA1 ANKRD33B ANKRD50 ANXA3 CHN1 KRT18 CLCF1 RGS1 IL17RA PDK4 FXYD5 NEBL KHDRBS3 DGKH EAF2 GIMAP8 CACNB2 LINGO3 MTERF2 BCL3 GADD45A NEUROD6 IFIT1 IL2RG ARR3 NRIP3 TGM2 KRT75 KCNC2 APOD STX11 GLIPR1 HSPB3 XIRP1 DOK5 OSMR STUM PTHLH SLC5A3 CYBA CHMP1B CD72 ARG1 CASP8 CABP7 LRRN2 CNR1 CLEC5A STAB1 IQGAP2 FGL2 NICN1 RERG TMEM35A PIM1 CSF2RB B3GAT1 IER2 FAM107B PABPC4 PTCHD1 CDA DCAKD FOSL1 ALOXE3 CADPS2 PDE6B SERTAD1 ITPKC ASTN1 LIF ATF5 CDKN1A ABCC8 PAK6 MMP13 TNNC2 RPS6KA3 KCNQ5 TRPC1 TMEM191C MPO TRMT61B PTX3 PTGER4 NEB FILIP1L CXCL1 KCNA2 ATP6V1G2 RASD2 CDR2 CLTC HSPB6 FNDC9 SPP1 DRC5 GRIA3 RTP4 LYPD6 KCNAB1 CCNK CREB3L1 RPH3A H3C7 CD9 IGF2BP2 SOWAHB SIAH2 CDC14B DUSP6 CPEB1 HS3ST4 FAM131A LGALS1 RAB26 PNO1 RIPPLY2 SOX8 GPR65 TPM4 SLC60A1 NR4A2 EMCN ADAMTS1 BST2 ADCY9 CRYBG3 CNIH2 EXOC6B GRIA1 EPRS1 SHISA2 IL1RAPL1 EPHA4 ATF3 S100A6 IL33 IFI30 GBP3 LITAF CCDC85A ZWINT AKAP12 TSPAN4 RHOJ TPBG CITED1 MAST3 ZFPM1 CATSPERZ SIRPA MAP1B CPNE4 B4GAT1 SLC24A3 IL6 IL1RN KCNQ3 CDYL CYGB DDX21 IFITM3 ADAMTS4 IFITM2 SLC37A2 SNRPA1 DKK3 EHD4 TMBIM1 KIF18A DNAJC6 MRPS6 C3AR1 PHLDA3 KCNF1 PLA2G4A SGK1 TLL1 ITPRIPL2 VIM RRBP1 AKT3 NTF3 PTPN12 MTHFD2 CASD1 OSGIN2 HEBP1 CYTH1 RNF125 PNMA2 SMIM17 NDRG3 DUSP16 TAC1 DUSP5 L1CAM MYC CCNL1 CEND1 S100A8 PRDM8 ABLIM3 RLN1 SLC39A10 DRD1 SSTR2 GHSR TOX3 HSPA1A ZEB2 MATN2 FBXO41 CDK14 SH2D5 ARHGAP12 PMEPA1 TGM1 CNNM1 SERTAD4 PLSCR1 OPRL1 GUCY1B1 CAMKK2 AMPH TRPC5 S100A10 IER3 OTUB2 JPH3 CD44 HMOX1 MAP3K6 GABRB3 ATP7A CRLF1 BAG3 GDNF FCER1G MICALL1 NALCN PROS1 RAPGEFL1 TESC PLAAT1 CLIC4 MMP3 LOXL1 PHEX ROBO2 CENPL CLIC1 RAI2 SULT2B1 TIMP1 GMFB SRXN1 CLDN10 PVALB AMER3 ITPRIP TRIM25 MDFIC KRT73 FAIM2 GLIS3 FST ID4 PLEKHG2 CAMKV NR4A3 ASPG NFIL3 TEF DLX1 SERPINE1 HS3ST2 LYPD1 RASAL1 GBP2 RASL10A FAM217B FRRS1L SAMD11 DYRK3 ASB11 RGS2 HTRA4 HELZ2 SLC9A2 KCNV1 CDH22 CCDC138 MVP RHBDL1 NANP SAMD9L POPDC1 PARP3 PRRT3 IRF7 ZC3HAV1L CAMK2A GSE1 IFI44 FTO RASL11A GREM2 CHST15 CCNE2 RAB3B SERPINB2 PCDH8 TRHDE SYNPO FEZF2 ADCYAP1 FAM167A MTFP1 C5AR1 CPNE6 ME3 IFRD1 BGN CALHM5 ZFP36 RASGEF1B CTXN2 PLAGL1 GADD45G ADAM12 SDCBP2 HOMER2 PNMA8B GRM2 ARHGDIB ITGA8 APOLD1 STXBP6 LGALS3 CFAP97 SPRED3 FAAH MAPK4 SH3PXD2B HPCA DNM1L HYLS1 ST6GALNAC5 WFIKKN2 CXCL10 SHISA7 OLFM4 TRIB1 PRKX PCDH11X VWF CD93 ADAM8 DAGLA CFH NHLH2 TINF2 CHRNA1 TAFA1 MAFF STXBP1 GLIPR2 NAPEPLD PDK2 SMAD6 KLHL40 ASPHD2 CELA1 GJB2 ARPP21 RRAD UCP2 PXDC1
